Paper: PMC4336826
Source: Rummagene, which extracts columns of genes from supplementary tables. Genes are given as human symbols even where the study used another organism, and not in the table's order.

Column: v1.xml-Table_1-Gene_Symbol
Genes (17): AKT1, TSC2, SORBS1, SOCS7, PDGFA, FLNA, RAPGEF1, ARF4, GHR, ABI1, PTK2, INSR, ERBIN, VEGFA, MPZL1, PXN, BAIAP2
